Paper: PMC12075115
Gene lists read by software from the paper's tables and supplementary files (Rummagene). Names were converted to human gene symbols, whatever the organism studied; row order is not kept.

Column: fimmu-16-1599305.nxml-Table_1-m5C_regulators
Genes (6): ALYREF, NSUN2, NSUN5, NSUN6, TET2, YBX1

Column: fimmu-16-1599305.nxml-Table_1-Target_genes
Genes (12): EGFR, FOXC2, HDGF, NTN1, QSOX1, SARS2, SKIL, SLC7A11, SRSF2, TEAD1, TSPAN13, YAP1
